Paper: PMC8810109
Source: Rummagene, which extracts columns of genes from supplementary tables. Genes are given as human symbols even where the study used another organism, and not in the table's order.

Column: KBIE_12_1994908.nxml--Gene_name
Caption: were obtained (Figure 3(c)). The details of the five overlapping genes are presented in **Table 2**  List of 5 kinds of DEGsPPARGC1AHSD11B1MZB1TNFSF13BIGLL5
Genes (5): HSD11B1, IGLL5, MZB1, PPARGC1A, TNFSF13B
